Paper: PMC5316211
Source: Rummagene, which extracts columns of genes from supplementary tables. Genes are given as human symbols even where the study used another organism, and not in the table's order.

Column: 12864_2017_3571_MOESM13_ESM.xls-TableS9_xls-Unnamed_1
Genes (1593): FBXW7 APMAP CTU2 BICRAL AHSA1 DHX40 ETS2 KDM1A TANC1 GTF3C4 TATDN1 SPIDR METAP1 LLPH VARS1 PPIB CSKMT CNTF HSD17B4 ZNHIT1 SMYD2 HSPA14 BRI3 PRCC LINGO2 AARS1 DTNA STX18 RANBP2 PTK6 GGNBP2 FAM3B PLGRKT OR6K6 CYFIP2 EHHADH HIKESHI USP47 NEURL2 GBA1 THY1 SEC22C ANKAR TNN CHD1 GCA UQCRC1 NOLC1 ADCY6 RANBP3 TP53INP2 LITAF SLC15A3 LRRN2 DNASE1L1 TTI2 FOXO3 PEBP1 GPRIN3 TAF6 NPL GEMIN4 CD82 PIP4K2A UCP2 NQO1 NCR3 PLB1 UTP23 JRKL ZBED5 RBMS1 SIK1 ACER2 RPL38 RNF8 AP4S1 PITRM1 RPL35A MOCS2 RNF114 ALDH7A1 SKIC8 TACC2 GNB1L NDUFB2 EIF5B ALKBH8 RPP25 PPWD1 CCNI NCK1 UBE2E1 RNF145 ZSCAN22 IRF9 PIAS2 SRRT RNASE10 TFE3 COG4 SLC25A13 ZNF462 RPL36AL TMEM120A CNOT6 PTGR3 KANSL2 BCL3 MBTPS2 ATP5MC1 NPHP1 CETN3 UBR4 NIPA2 SERPINI2 CUTA TIMM22 BZW1 SLIRP PARK7 MKRN2 HTRA2 HAUS8 NDUFB3 STX11 NAGK NFAM1 LTO1 THYN1 NOL7 MRPL48 CLINT1 DCAF6 PLPBP PBX2 UQCRB CRISPLD2 RPS6KA1 VPREB3 C1QA ABHD17B GOSR2 SCAP NSUN3 PCF11 NFS1 ZNF654 SPCS3 ANKRD11 C1GALT1C1 FAABTP NOD2 SMC1A NCBP2 SH3BP2 CBLL1 CIDEA OR2A25 TEK CNMD MAT2B METTL25 UQCRFS1 CUEDC2 SPRYD3 TENT4A CHMP4A ANXA5 MRPL1 COL6A3 CYREN STIP1 LMAN2 SRCAP BAG4 CCT7 NKG7 PSMD7 BET1 GLB1 CLK3 SHTN1 GPN2 FXYD5 RTN4IP1 PPOX STK17A DDX56 KMT2B AGRN VKORC1 ELP5 GLRX5 DCTN5 NDUFAF5 MMP1 HK3 BRD9 CLEC12A HHEX ADAM28 PLEKHH3 DDO SPATA33 PIN4 CMBL MUC12 PSME3IP1 CSTF1 DDX50 SLC24A2 GIN1 WDR19 PARD6A ESS2 PFKM CHCHD4 PEX11A NDUFAF1 RPS7 MLLT3 SLC71A2 TPM1 CPSF1 PSMD4 SDHC LIPG ADCY10 TMPRSS7 KRI1 TDRD10 LRRC23 WDR20 TPM3 BCL2L13 RIPPLY3 HTR1B NTRK3 ARL14EP GIGYF1 ENO1 SLC66A2 BECN1 ARID1A OS9 MCCC1 FBXL5 ATXN7L2 OXLD1 MOGAT2 SMAP1 RMC1 TEX30 G2E3 PIK3CD UPF2 NAPRT MACF1 EFCAB11 SNRNP40 SLC12A9 RFESD MRPS11 SIRPB1 RAB39A ATP5PF SOCS3 RIC8B MRPL20 WDR36 YOD1 PPBP KIRREL1 RPS19 MTA2 POLR1B SUGT1 PYGO2 ADAMTSL4 FGR MRPL35 CALCOCO2 CH25H GNGT2 RNF213 ENDOV CAPN13 KDM4C RXRA RTP3 TK1 PDRG1 ZBTB14 ACTR6 GALNS LSM8 EIF2A SLC27A3 TAF1B TMEM223 DHX29 B4GALT4 FANCG DAZAP2 ACOX1 DDX23 PSRC1 TRA2B FPR2 RTCA MON2 SHPK PABPC4 RNASET2 IL1RN ANO7 UFM1 MED14 DOCK1 CST7 NDUFS5 PIR ITFG1 PTPN1 MCM9 CENPB LTA SMPDL3A CPNE6 OXCT2 SLC25A51 ORAI1 PIGR DNASE1L2 MRM2 SLC67A1 C1QB SF3B2 PSMD5 WBP4 ARHGAP9 MMD RFFL TBCK TMEM216 BBS4 ZPR1 RPS5 ATF3 CLDND1 PHF13 COPG2 TSR2 ATF7IP2 CBX7 CTBS TXN CCDC63 EEF1G RUNDC3B ATP5PB GLT1D1 COMMD10 IGSF6 FBXO32 EBAG9 ZSCAN21 MMADHC DUSP21 MYSM1 CTCF PRKCE RPL22L1 ATAD2 SARNP CCDC112 C1orf54 SLC25A12 RNF40 JAML AGER PGM2 SMYD3 LYRM7 MRPS25 CCDC93 FAM174A SKAP2 EIF5A C1RL TXLNA TMEM198 TBC1D15 FAM20B GNB2 S100A12 ALAD LEAP2 GMFB PTBP2 CD244 OR51T1 TADA1 TGFA MRPL17 ATP5F1D HOXA9 CIAPIN1 BCL2A1 ZNF34 METTL18 RBM45 ALG9 GTF2B SNX27 POU2F1 P2RX7 WWC3 PDZD11 PPIF LRPPRC FBXO24 MRPL45 C11orf87 XPR1 TMEM235 BAZ2B DAPP1 CDAN1 RAB20 SMAGP ZMYM5 SGTB C1orf162 GTF3C1 HNRNPL TRNT1 RHOC FABP4 BAG3 SLC2A4 GSE1 PFDN4 NCAPH FBXO7 SLA COL4A2 SLC25A14 LMAN2L KBTBD4 NUDCD2 ZNF445 CYB5R3 LIN9 OXSR1 PISD SND1 BBC3 SCO2 CNTRL KPNB1 HNRNPLL PRKAB1 XPO6 PACSIN2 ZNF582 PSMB8 PKM SHISA4 CD53 NEMP2 GNA13 DROSHA FBXO45 MTIF3 OR11A1 KIFAP3 TRIM27 OSBPL9 POGLUT2 PRKAG1 PFDN1 ZNF165 ZNF219 HSD3B7 MGAT2 IKZF2 TNFSF13 MRPS33 SYTL3 GCNA PCTP PER1 MAP4K1 KCNG4 IQSEC3 RBBP8NL ZDHHC20 TAF1 PET100 RNF169 CMTM7 ADCY7 SCD IFI44 TCF25 MRPS16 ABHD15 WASHC1 FYN SZRD1 CASC3 PIM1 RPS9 CTSA PRPF38A VIPAS39 CSNK1G1 GORASP1 CCDC68 MRPL36 RIPOR2 DNAJB1 ENTPD3 POLR2L QRSL1 WDSUB1 PIWIL1 SHMT2 CRY1 S100A9 DMXL2 POMP MRPL9 RPL39L DAXX STXBP5 COG1 SSBP1 PSMA3 ZNF692 VPS35L HMGXB3 RIN3 EXOSC10 GLT8D2 PLCB2 ST7L TEX264 NUTF2 CFAP53 SNF8 HUS1 SLC30A6 GUSB VGLL2 ZNF32 EVA1A CNRIP1 MLH1 TERF1 DDX39B NELFCD PRKCA RBM4 LRSAM1 PPIL1 CDKN2D CDKN1A HOXD3 HHLA1 NFKB1 SCYL1 NCSTN AHNAK RETN INKA1 TTC17 APPL1 TUBB TM7SF3 H2BC13 TAF3 DPY30 ANAPC7 TMEM167A KATNBL1 UBE2J2 TMEM207 LIPT1 TIMELESS NPRL2 PIDD1 DENND1C EPHX1 RB1CC1 KLF10 FKBP7 SPAG7 CD101 ZNF451 LPAR4 PHLDB1 YAE1 MED23 POLR2K AGA UFSP2 TRIM37 LDHB IDH3B C5orf63 RPN2 SCO1 LTAP1 SLC29A2 ZNF184 FLVCR2 MAPK7 TRIM8 TRAPPC2 PDZK1IP1 SEPHS1 RANBP6 SLC1A3 ATP6V0D2 SUOX GDF7 CD4 TP53INP1 DAG1 C1QTNF12 MED30 RPL32 SDHAF2 HDAC5 MRPL37 RAD51AP1 THADA GATAD2B SSBP4 STAR LYST NDE1 LYSMD1 CXCR4 GNB4 SUGP2 ARHGAP26 GON4L GIPC2 ZNF449 SAT2 NT5DC1 IRF7 ASCC2 NT5C1B DPP7 RGP1 PSMA6 CTSB DYNLT2B TBC1D10B PLAA SSTR3 IDH3A RAB3GAP1 KIAA1143 FAM13C FAM53C MED10 NLRP12 PIGX CALCRL CCNE1 RNF217 SMIM11 SPDL1 ATP5F1C NPTXR MRPS21 HNRNPC MTIF2 TOMM20 UBE4A RPS24 DDIT4 UBASH3B FBXO9 ANXA13 PIGF TOMM22 ZUP1 SF3B6 OR51S1 HLA-DOB RPL9 TKFC YARS1 SGMS1 DNAAF8 PID1 GET4 ARX NPFF TIMM17B RIIAD1 EMC2 RASSF5 MUC20 THAP7 IQGAP1 SLC66A3 CENPW CHCHD1 MRPL51 CMIP DDX24 RBX1 SPAG5 MRPL22 CPSF2 RCN2 LCMT2 OR4D1 DYNLT3 FAM107A GPR137 SMIM20 RBM23 TCF20 PGPEP1L NKX2-8 SMIM19 KCNAB2 CMC2 POLR1D LRRC73 CAP1 BIN2 EIF4E2 CELF1 PIP4P1 TSTD1 TNFRSF25 PCMTD2 VAMP5 FBXO8 KCTD5 BPNT2 TBC1D25 PSMA2 COA5 EEF1A1 EFNB2 GYG1 NUPR2 SLC41A2 LIMK2 C5AR1 SACK1E TSPO LCP1 VEGFB SGCD LRRTM3 GRIPAP1 SRPK2 ZC4H2 NUS1 GPR171 DYNC2I1 IDE DNTTIP2 DTX3L PI4K2A MINDY3 DXO AP1G1 HSPA9 ERP44 BPNT1 RFC3 TREM1 CCNY MTX2 SLC43A2 TNNI2 CTSK RRH GKAP1 IRF1 ABCA2 COX19 RBBP4 POGLUT3 PPIP5K2 RPA3 CCL3 AMFR MTRF1L KLF4 GPIHBP1 ARID5A SS18L2 SAMD8 DCUN1D1 PIGO TAF6L CNOT10 USP11 METTL3 TTC32 KCTD14 UBXN2B MOB3A PAM TPRG1L BET1L BST1 PRADC1 SELENOK HSP90AB1 SNCG PKD1L3 EXOC3 LY96 PHLPP2 CDK16 VIM SETDB1 MFSD2A OR51B6 GIMAP7 COX7A2 GALNT7 ACSF2 SST GZF1 PTPN22 PLA2G12A TMEM184C SRPRA SFT2D1 TMED10 CXCL14 RNF139 TSPAN31 RAI2 NUDT12 TSPYL2 ADA RCOR1 MMGT1 FHL2 RPL37A CEP76 FRMPD4 TCEAL9 UBXN1 FGFR4 CHD4 TRIB1 PHC2 TGM3 HDGF CSTL1 DSG4 ACVR2A RAC1 AMOTL1 TNFAIP2 ZNF527 UBA3 TET3 CYP4F8 ZFP36 TAF9 CNIH4 SOWAHD RIC1 CFLAR KCNT2 USP15 ZNF292 CDA HP1BP3 SMPX DGAT2 PGS1 SNX15 CDKN1B TRIM64 IPO4 SLC9A5 AMBP PLEK KANSL1 CPNE1 PPP2R3C NRN1 BTAF1 KSR1 PUF60 CDK7 RP9 PEX1 VDAC1 DYM ZFAND5 RPS29 ARMC7 RASA3 SUCLG2 ZNF276 DDB1 SRP19 MSX2 EIF3E UBLCP1 HCFC2 PLAGL2 MMUT RP2 SIKE1 ALKBH5 MED21 SLC26A3 GRAMD4 KIF1C ULK4 GNA12 GNS OTUD7B RPS25 PHF20 RAB11FIP1 NEDD8 DCLRE1A PCNT PPP4R3B GPBAR1 HECA ETV6 CASP9 MAP2K4 INCENP RPL31 ANAPC1 TIMM8B IPO9 AQP11 CSPG5 DHCR24 HEPACAM2 MITD1 GAREM2 NHERF1 NHLRC3 TLK2 OR51B4 SUPT20H MUS81 UBE2G1 TCP11 MTX1 AP3S1 TRIP6 SF3A1 CD37 SYDE1 CIMAP1D MYL11 YWHAG RBBP9 DHRS11 MRPL13 SIPA1L1 TRAPPC9 ICAM4 DDRGK1 SIRPB2 SH3BP5 BIN3 FURIN PSMC6 TUBD1 TDRD7 BPGM SESN2 SNRPD1 DOK2 SLC39A11 BNIPL LHX5 KCTD9 SLC35B4 TOPBP1 BTF3L4 MEX3B C2CD2L MYCBP PRKAA1 ATF4 NT5C SH3GL3 LSM2 THBD PPM1J KHDRBS2 PTTG1IP PSME1 ZBTB24 CAMK1 CGRRF1 MAP3K2 PLOD1 TXNDC9 PA2G4 HMGN5 XPNPEP1 DHRS4 LSM5 RPS6KC1 NME6 PCBD1 PELI2 IL4R GPI NCKAP1 GPAT4 ANGPTL6 GAL3ST1 PTPN23 AGTRAP RCHY1 SMDT1 ZNF644 PXK MED7 TXN2 DBF4 NLRC3 MAF NAB2 NDUFB5 SERGEF ATP5MF PSMC2 STRIP1 PMVK BCLAF1 ITGAX GOT2 RELCH PSMC3IP LIMS1 LIN52 INHBA IL9R TXNDC12 KNSTRN DLD CYP4F22 ZNF263 ATP6V0D1 CHMP7 PPIL6 FZD1 TRERF1 ILKAP TAGLN2 GTF3C5 NIPAL3 PRKAR1A PSPH IL1RAP ACOD1 IER3 ISL1 ART5 PCED1A TMEM252 GEMIN7 TBC1D2 SETX AQP9 RPL5 POLR3K DAPK2 MAGT1 TECPR1 RPL26 IRAK2 NDUFA1 VMA12 FXYD6 ATOX1 DHRS7B TMEM200C ZSCAN25 CLEC2B TMEM81 TBPL1 EEF2 CDKN2C SCNN1B FKBP3 GDPD5 TSLIG1 HBE1 AK2 GJB6 DDX19A HMCN1 AHCYL1 HSPA8 JUN ACP6 MEST MBTD1 PNPT1 DIS3L PTPRA CHST15 BCDIN3D CBX2 DISP1 HADHB MRPL47 MRPS18C LTB4R MECP2 SCFD1 NDUFA5 UBAP2L ACTB SLC51B SSNA1 MON1A CA7 C1QC TBCC HSD11B1 PIM3 TIPARP DTWD1 MED11 EXOSC1 TFB2M YWHAZ ADGRE1 SRP68 MAP3K8 LHB SBF1 GDI1 RPF1 HSPA1A MAF1 G0S2 KLHL18 MAGOH POLR3C CNDP2 ENY2 TLR4 RBM5 ADORA3 BOLA3 TAGAP ADPRS KGD4 LSM3 IP6K2 VPS35 CCDC181 FEZ1 STX4 MECR CRCT1 NFE2 COX20 ZNF800 SPATC1 KANK2 POLR3A UBL4A BMP1 HIF1A COX7A2L ZNF22 RINT1 ZCCHC14 SS18 LIN7A GNAI2 RELT CFAP68 PIK3C3 CTDNEP1 ZNF639 MCTS1 TGFBI ISG20L2 HSPA6 CYTIP PCBD2 RASAL3 RAP1B NDUFAF3 ICAM3 NBN CCDC32 COPS5 CUL2 MICOS10 WTAP SYF2 TRIP4 RMI1 HRH2 PTDSS1 TBC1D8 OSCP1 RPP38 LONRF3 PSTPIP1 LYPLAL1 NPAT JAZF1 PRXL2A ARPC5 UBE4B CCDC149 KDELR1 ARID4B VRK1 GPATCH11 DOLK DNAAF2 TNIP1 DGKA PDCD10 LGSN WNT3 PRRX1 ESCO1 SLC44A2 PIGT HAT1 VPS54 MAGED2 ACOT13 ARMC12 KMT2C MRS2 RDH8 CASP3 RTCB SAMD4A NCKAP5 RPL18 OXA1L BATF3 BCAP31 PLRG1 SLC31A2 MMP25 BRS3 CCDC12 USP24 DPH5 NELFE EFHC2 CCDC9 AMACR UPP1 SMC5 NADSYN1 ARL1 SOCS5 NIPBL RPL17 PLEKHJ1 VMP1 GPSM3 NOL8 CHCHD7 MAP1A ARF4 DUSP2 EID3 FSD2 PRPF6 ISYNA1 HDC METTL5 PLCD4 TNIP3 C2 MRPS14 SLC29A3 UXT MTHFD1 EIF1AD RPS6KA2 PATZ1 SYS1 SNX2 CAPN3 PRAM1 PPP4R1 EIF4E1B CAPN2 CACYBP RAN SYVN1 ASRGL1 BAZ1A GAPT MME GPANK1 MAPRE2 LAMP1 SEPSECS ALKBH1 GORAB FOXP1 CABYR CDC25A POLR1F TM2D1 RPL30 RPS20 USP14 HERPUD1 SELENOT ZNF202 ADCK1 STIM1 GPC1 CD300LB ROBO3 LOXL3 MOB3C FBL RPS3A NTPCR AASDH TBCE ARHGDIB SPICE1 PRPF39 CDNF NPY1R INF2 ALG13 C6orf136 MAZ KLF7 OXSM ENDOD1 ZNF226 EIF3L ZBTB48 PLA2G10 MTMR3 NDUFA6 SMG7 PPARA MRPS27 NMRK1 KRT34 SURF2 SNAPC1 FAF1 B4GALT3 CRYL1 BTBD6 AIFM1 RPL21 THOC1 PRPF19 NAXE INTS8 RPS27A HSPA2 ATP10D ERG ATG5 MPZL3 TNFAIP3 ICOS DCUN1D5 AZI2 TRA2A C1orf198 RNASEH2B MRPL40 DRAP1 HSDL2 HCLS1 DNAH5 PRNP TMSB4X MXD4 CA2 CFAP36 BBIP1 CRELD2 NADK IL2RG MRPL19 CDC45 DBR1 CD302 ORC4 ZCRB1 YIPF3 PPP4C PAG1 ALDH3B1 CDS1 CD7 FCGR3A SCRIB HSP90AA1 TRPC4 HGS HABP4 ITGAM VRK3 NUDT21 SDCCAG8 PHOSPHO2 CLDN15 MINK1 ARL6IP4 ACO2 PPP1R35 ANKMY2 GRIA2 DIS3 KIN TRAFD1 MDGA1 MRRF SMG6 PMM2 ARL11 JMJD6 FAM193A WDR48 TMBIM6 VPS45 CD69 GTPBP4 VPS28 COMMD3 ABCG8 STT3A VASP HOXA6 ARPC4 TRUB1 ACYP1 CCDC182 RUSC2 DCP1B EIF2D AGPAT5 TRAPPC6B ERH ATP5F1B TNFRSF1A SAR1B ADCY5 SIRPA ANXA6 LIPT2 IFNGR2 MTFMT MAN2A1 RHOA PCOLCE GBP6 SECISBP2L NR1D1 RABEPK RGL2 TSR3 NIPA1 PIGP MTRFR IFNGR1 TNRC18 CSRNP3 NDUFC1 NXPE4 BORCS8 KTN1 KIAA1671 TBX15 ADPGK SNRPG ZNF404 GBP2 RNF39 SLC5A5 FXN SSBP2 TIMM21 JPT1 ZNF207 BUD13 PPP1R36 KIZ TRAF1 TCN1 CCDC117 MAGED4 ITGB3BP ZNF331 DNAH12 SORL1 NFIA EFHB AOAH TIGD7 SPG21 EXOC5 ITGAL ZC3H15 CDK11A SEC23A HERC2 TMEM129 MLLT10 ZBTB21 CTNNBIP1 NIPSNAP2 ICAM1 DERL2 SARAF CASTOR1 LHX8 COMMD6 RNF20 CCSAP SRP9 UBE3B PGAM4 NKRF PTK2B ZWILCH ARHGAP10 DLX1 ARMC1 RGS1 SZT2 SKA3 SPRYD7 TUBGCP4 PADI4 LTBR PHLPP1 TUBB2A HIGD1A WDR49 RNF43 RYK FASTKD5 DPM1 FLCN CCDC138 ORC5 ATF1 FOLR2 LTB HNRNPD SFT2D2 NCKAP5L BCL2L11 NUP155 APH1A TPRKB ERCC3 GAPDH DIABLO CWC15 STX12

Column: 12864_2017_3571_MOESM11_ESM.xls-Tops_TF_txt-Table_S7_RIF_scores_according_to_RIF1_or_RIF2_for_transcription_factors_and_miRNAs_Only_molecules_with_RIF_z-scores_1_40_or_1_40_are_described
Genes (149): PPARGC1B PPRC1 NCOA4 ZNF219 PRDM2 TEAD4 TAF4 MYNN PHF1 ZNF496 CDK8 SAP130 GLIS2 TULP4 TCF7L2 FLII PAX6 ZNF382 BCOR MTA2 SFMBT1 PLAG1 ZNF175 MAML2 ADNP SCML4 MEF2C GTF2A1 ZHX3 DPF2 ZBTB26 BACH2 GTF3C3 IRF2 UBTF SATB2 TFDP2 CHD8 ETV1 ZNF200 MECOM IRF4 NPAS4 BRD1 ZBTB16 TARBP1 DDX17 EPC1 NR2E1 NRF1 PRDM15 MYBL2 PRAME CTCF EP300 SALL1 STAT4 SLC30A9 RFX4 RBBP5 HNF4G SIN3A EYA2 SIAH2 PRDM4 ESRRG HIC2 CRTC3 ZNF277 ING3 HBP1 ZNF521 MITF ST18 ARID2 ZFPM2 MYOCD SIRT1 EZH2 TEAD2 DACH2 CHD1 FOXP1 ZNF565 FOXJ3 PER3 BCL6 TGFB1I1 IRX6 PHTF2 ISL2 ZNF445 CBFA2T2 BBX ESR1 ETF1 GTF2H1 FUBP1 RBL2 TMF1 RUNX3 TRERF1 THRB ZNF174 ZNF263 NFATC4 CAMTA2 ZNF189 MBD1 TCF20 ZNF483 NR5A2 KLF4 CREBBP E2F7 RBM39 FOXJ2 HOMEZ PROX1 GLIS3 ZNF423 DOT1L CRY1 TBX15 GMEB2 ZNF157 TP53 TFAP2B CREB1 RBPJ LHX9 RERE ZNF169 SMAD4 PBX1 PHTF1 CEBPE NEUROD6 SMARCD3 ONECUT2 ZNF577 ZNF24 NCOA6 PRMT5 MEIS1 LZTS1 FOXK1 PRDM14 ECD

Column: 12864_2017_3571_MOESM12_ESM.xls-TableS8_xls-Unnamed_1
Genes (624): ATE1 THAP7 MFAP3 LRIG3 COX14 FAM91A1 EGLN3 MRM2 MMACHC SDAD1 HPD BSCL2 TSPAN17 TNRC6C POLG2 UBXN6 ZNF106 SPZ1 IRS2 NINL PTTG1IP ABT1 MRTO4 FDPS INTS6 ANKRD46 NCAPH2 STK16 MRPS25 SBNO1 SPSB3 SRI PIAS4 UBR2 IMP4 STX18 COQ9 NAXE DNAH12 FUOM TNFRSF14 ID4 MICOS13 MSH3 SLAIN2 NUTF2 GCDH CST7 XBP1 FOXN2 FGFRL1 NRDC RILPL2 FLOT1 FBXL20 WDR83OS NRROS DDX59 TIMM17A CIAPIN1 SMPD2 SLAMF6 PPIB COX19 CBL TMEM132B RPS5 CYC1 SAT2 PGAP1 DCTD RPL18 APH1A TIMM17B PTPN4 ZBTB49 OCIAD1 SLF2 BCL2L13 RICTOR ARAP2 GART MPIG6B ISCU NDUFS3 TEP1 PPDPF ALDH8A1 RAB22A DUS1L MRI1 CCDC51 CCDC24 RPL7L1 ANKRD17 DUSP22 ANAPC15 OSTF1 FKBP2 RPL18A AGFG1 MAN2A1 HECW1 PRR5 TCTA MSANTD2 ECHDC2 BAZ1A CD80 DCTN3 PCNX1 NHLRC2 TPM1 HACL2 MRPS34 VCPKMT CYP1B1 USP28 ELOF1 MRPL11 ATP2B4 PPIL4 LMNA GATA3 ATP5MC1 COA8 KANSL1 ERO1B NDNF IKZF3 CISD3 RAD54L2 USF1 MRPL34 BBLN RPS9 DHX9 ABHD14A RBL1 KDM2A CCDC71 ORAI1 NKX3-2 LSM10 PGLYRP4 ZBP1 MLX NOP53 COX7A2L CHPF2 CSKMT C12orf57 B3GAT3 COQ2 LRPAP1 NDUFA7 KHDC4 LAMTOR1 B4GALT7 ANAPC7 GUK1 CCNY ECHS1 PLEKHA3 ETFB P2RX4 AP2S1 SLC25A3 DPM2 SLC33A2 ATP5F1D CNOT6L ANTKMT MVB12A DMAC2 TMEM160 PAXX PAFAH1B3 CD2 PPP3CA ARRB2 TMEM245 H4C16 PIK3IP1 C2CD4D MPDU1 MRPL9 LIMS1 ATG2B HGSNAT TMED3 LRIF1 ATF4 COMMD4 MCM9 ARPC4 MRPL2 SF3B5 HAUS6 CLPP TMEM53 DYM FBXW11 LDLRAD4 ING1 SHARPIN SNRPB GADD45GIP1 MYC RPL35 ICMT RAB32 TMEM164 NAPB RPLP2 LONP2 SGF29 ARFGEF1 EPHX2 CHST12 BRWD3 STX16 TSTD1 RAX HDHD5 TEX261 WSB1 UBA52 GET4 MLF2 SOAT1 LNPEP PRXL2A SNX17 COPE DUT VPS4B EIF3G SLC27A5 DTX3 KANSL1L RAD9A CLTA AP3S2 TAPBPL NAB1 MOB1A ACOT8 TRIM65 PPP2CA TOR4A CDC5L CIAO1 TERF2IP CHD8 PGAM4 NAA10 PDZD2 EPS15 ZRANB2 PIGH GUCY1A1 DRG2 HGH1 SYVN1 COG6 TRAPPC6A SPRTN LIAT1 SEC13 ZNF48 H2BC13 ZBTB41 CREBBP CCNT2 QDPR RANBP3L TAOK1 PSMB1 PGLYRP2 MFSD1 SLBP SLC46A3 BAZ2A OCEL1 ATP7A BUD23 TBC1D5 SSR2 XKR8 CDK10 AUP1 EXOSC4 GSS CD7 RMND5A GOLPH3L PARK7 CWC22 FANCI MED11 UBAC2 ARF4 EIF5A2 MRPL15 LGALS1 CD3E AIP DISP1 MIF4GD KIF1B DDRGK1 HSD17B10 SLC2A8 F2R TMEM41B CSNK1A1 LRRC57 RABAC1 MRPL37 USP31 ST6GALNAC4 CPSF4 RBM27 S100A11 G6PC3 ELF1 RNF135 TMEM134 COMMD5 MPLKIP KLHDC3 NOB1 FYN PYGO2 GPR141 CTU2 GATAD2B POLR2F RNASEH2C KDM5B PABIR1 REX1BD CHMP1A CROT IRF8 GNB1L MRPL20 YBX1 BFAR TGS1 DIP2B DNAJC17 TRRAP PDCD6 VTI1A GID8 TANC1 COPRS GALT HECA PEMT LAT TUFM TES GMEB1 ZC2HC1B KLF3 RCBTB2 FIBP PDP1 NDUFS7 MRPS24 MAPK14 DDX6 TREX1 GOSR1 SERPINE2 VAMP8 CUEDC2 CPD DXO LNX2 POLR2I PTBP3 UBP1 PELI1 ANKRD39 PDCL SYTL2 ZNF200 CLMB FAM219B RBMS1 PPTC7 SLC25A24 ZNF593 DNAJB13 CDK5 MPG KLHL17 EIF5A ZNF217 SNRNP25 TOR3A MRPS11 GLYCTK NDUFS8 DBNDD2 PGPEP1 CDK13 U2AF1L4 INO80 MED29 CENPV PAOX SLC25A39 GOLGA3 DYNC2H1 POLR3K TNFAIP3 POLR1H PLEKHJ1 GIMAP6 GPX1 GEMIN7 NDUFB7 GPAA1 IFI27 SENP1 TXN2 PITRM1 DNAJC4 RUNX3 PJA1 MANBAL ZGPAT MRPL12 UNC119 RNASE11 NUDT18 COG3 NUDT2 CELSR2 SUGCT ZDHHC16 TOR1AIP1 LSM2 ZNF814 DOCK1 SSR4 IDH3G POLR1E RPP25L RAD21 RPSA ATOX1 DENND10 NDUFB10 DOK2 FBL MIF ZNHIT1 GRAMD1A RNF181 ALDH7A1 HMBS BPHL HAGH DDX41 YTHDF3 AHCTF1 POFUT2 FXYD5 VAMP5 BORCS8 ELOVL7 CUL3 TRUB1 SHFL TRPM5 GPIHBP1 ASB6 RPS8 H2AZ1 TREX2 PHB2 SERPINF1 TOM1L2 NUDT1 B4GALT5 DESI2 PRDX6 LRRC47 CD27 TAF10 C19orf53 MRPL28 PRSS33 FKBP8 ITK ITGAV TBC1D20 RMND5B SPPL2A SGK3 ASPH HSPA5 RNF25 SF3A1 E2F3 EIF3D PSMD8 SNAP47 ACTR1A CCDC77 MGMT MTMR6 VPS28 MRPL52 PRADC1 METTL18 EIF4B WBP1 BCL7B RBL2 BNIP1 ASPSCR1 ZNF304 RASGRP1 EEF1G SPDEF PMVK TMEM209 NCOR2 TSLIG2 EMC4 PRMT6 TARDBP SERINC3 APP SDHB RPS17 MEA1 IFIT5 SATB1 BCAP31 CHKB PDRG1 LPAR2 PSME1 STOML2 SPATC1 ERCC1 UBE2F LRRC14 CNPY3 DRAP1 SAYSD1 MRPS26 CDC73 SMAD2 NBEAL1 NFAT5 NR2C1 MUS81 CTNS CDC42SE2 ATP6V0E1 LY86 ITPKA TMEM222 VEGFB MRPS6 FOXL1 MSL2 SEH1L CD8B RAN CIB1 SLC15A4 WDR37 HYAL1 PEBP1 LMF1 TAF4B TECR CHI3L1 NUFIP2 MAD2L2 FNIP1 ZMAT5 NAA11 SRRD ICAM2 YIF1A COL5A3 LAMP2 TIMM13 RPS19BP1 ADPGK HAUS8 HYAL3 TSR3 RRM2B SHPRH ITPA SGSM3 UBR1 NUDT8 MST1 SLC9A6 ZBTB38 ZDHHC24 MCU RAD17 CCDC107 DPY19L3 MAP4K2 RAD23B ARPC1A TRAPPC3 UBE3C HEBP2
